Paper: PMC7591809
Gene lists read by software from the paper's tables and supplementary files (Rummagene). Names were converted to human gene symbols, whatever the organism studied; row order is not kept.

Column: Data_Sheet_1.docx-0-Gene_symbol
Caption: Compared with SB MSCs, SF MSCs expressed similar levels of classical chondrogenesis-related TF SOX9 (**Supplementary Table 2**)  Genes not differentially expressed between SF and SB MSCs  Click here for additional data file
Genes (91): ACAN ADAMTS4 ADAMTS5 ANKH ASPN BCL2 BGLAP BMAL1 BMPR1B CCL19 CCL2 CCL20 CCL5 CCN1 CCN2 CCN4 CCR1 CCR10 CCR2 CCR3 CCR5 CCR6 CCR7 COL10A1 COL1A1 COL1A2 COL2A1 COMP CXCL12 CXCR1 CXCR4 DDR2 DIO2 DIRAS2 FABP4 GDF5 GDF6 GREM1 HGF HPRT1 IBSP IGF1 IGF1R IGF2 IGFBP3 IL10 IL1B IL6 LCN2 LEPR MMP1 MMP13 MMP14 MMP2 MMP3 MMP9 NGF NGFR NOS2 NOTCH1 POSTN PSIP1 PTGS2 PTH1R PTHLH ROR2 RUNX2 S1PR1 SERPINE1 SFRP1 SFRP4 SOX9 SP7 SPARC SPHK1 SPP1 STMN2 TGFB1 TGFB2 TGFB3 TGFBR1 TGFBR2 TGFBR3 THBS4 TIMP1 TIMP2 TIMP3 TNFRSF11B TNFSF11 VEGFA VEGFC

Column: Data_Sheet_1.docx-1-Similar_expression_in_SF_and_SB_MSCs
Genes (59): ADAMTS4 ANKH ASPN BCL2 BGLAP BMAL1 BMPR1B CCL19 CCL20 CCN1 CCN4 CCR10 CCR2 CCR3 CCR5 CCR6 CCR7 COL10A1 COL1A1 COL1A2 COL2A1 COMP CXCR1 CXCR4 DIO2 DIRAS2 FABP4 GDF5 GDF6 HGF IGF1 IGF1R IL10 IL1B IL6 LCN2 MMP13 MMP14 NGFR NOS2 PPARG PSIP1 ROR2 S1PR1 SFRP1 SFRP4 SOX9 SPARC SPHK1 SPP1 TGFB1 TGFB2 TGFB3 TGFBR1 TIMP1 TIMP2 TNFRSF11B TNFSF11 VEGFA

Column: fbioe-08-579751.nxml--Lower_expression_in_SF_than_SB_MSCs
Caption: medial SB MSCs, 82% of the measured genes showed similar levels of expression (Supplementary **Table 1**)  Gene expression differences between SF and either lateral or medial SB MSCsGene symbolSP7IBSPLEPRPTH1RRUNX2IGF2PTGS2Higher expression in SF than SB MSCsCCL5PTHLHMMP9STMN2ACANTHBS4MMP1CCR1ADAMTS5VEGFCTIMP3POSTNTGFBR3TGFBR2DDR2IGFBP3MMP3CCL2NGFGREM1SERPINE1CTGFPPARδMMP2
Genes (30): ACAN ADAMTS5 CCL2 CCL5 CCN2 CCR1 DDR2 GREM1 IBSP IGF2 IGFBP3 LEPR MMP1 MMP2 MMP3 MMP9 NGF POSTN PTGS2 PTH1R PTHLH RUNX2 SERPINE1 SP7 STMN2 TGFBR2 TGFBR3 THBS4 TIMP3 VEGFC
